Paper: PMC5648876
Source: Rummagene, which extracts columns of genes from supplementary tables. Genes are given as human symbols even where the study used another organism, and not in the table's order.

Column: 41598_2017_Article_13626.nxml--Anatomical_Region
Caption: At **3**  Brain regions which showed significant differences in activation between MDD and HC group at P300 latency under Emotion-Congruent conditionSPLPcIPLSTGMOGCuneusIFGMFGPcG
Genes (5): IFNG, C6orf15, SGPL1, PHLDA2, MOG
